Paper: PMC11850163
Source: Rummagene, which extracts columns of genes from supplementary tables. Genes are given as human symbols even where the study used another organism, and not in the table's order.

Column: mmc3.xlsx-Table_S3_related_to_Figure_2-Gene
Genes (1064): ACOT7 NHERF1 XAF1 CTCF ANP32E GCH1 MYL12A HIF1A NSD2 CD82 TTF2 RNF157 DOCK10 MX2 OASL SRSF7 PMVK IFIT1 HNRNPA3 IRF1 E2F1 ANAPC11 DNAJC9 CDKN1A HLA-DQB1 COX5A SYNE2 KIF18A MAP3K8 TRANK1 RNF130 IFIH1 EIF5A RMI2 RNASEH2A MAD2L2 PRF1 JUN CTSW HNRNPR SNRNP25 RAN YBX1 TMEM120A ARPC5 EEF1G DDX39A PRKDC PLP2 TROAP RAD23A SNRPG RIPOR2 WDR1 MBD2 ACTG1 C21orf58 PKM UBE2S CRIP1 UBE2C TK1 TRIM21 SPN SACK1D RBBP8 SHFL MYD88 SPTBN1 PKMYT1 IFNG PRDX3 PLGRKT DTL ESCO2 PSMA1 SMC3 MELK PSMB8 CENPX GZMB YWHAH OAS1 NUCLEOLIN EZH2 AP1M1 CENPK TKT PGS1 TCF19 MANF KLRC1 TUBB4B GNAI2 SP110 IFI44L RPA1 PDE4B PRIM1 ITGAL SERPINB1 CKAP2 STK24 HERC5 WARS1 SEC61B ITM2B NAA38 H1-4 BTG3 SUPT16H H2AC12 MAGOHB AURKB TMEM123 BRI3BP XRN1 H3C2 PPIF NRM CKAP5 KIF15 PSAT1 MTFR2 ROMO1 CST7 H2AC13 H3C7 ELF1 TPX2 CASP1 RALBP1 ETFB SLC1A5 TXNDC12 CDCA7 CD70 LSM2 MCM2 CIP2A RBX1 PARP10 HSPH1 COXFA4 ITGB1BP1 LMNB1 UBE2L6 TSPO UCP2 EVA1B TPM4 HMGA1 BUB3 HLA-DRA APOBEC3B ERH DCK H3C4 ACTR2 ACTR3 NAPA USP15 HMGN2 EEF1A1 HSPA8 JUNB CD27 NCAPH DRAP1 EWSR1 TIMD4 HLA-DMA COPS3 SELENOK TNFSF10 PALM2AKAP2 DNAJB1 CYP51A1 FAM111A CDK5RAP2 TIFA CRELD2 TACC3 KCNA3 ADSL TUBA4A NFATC2 BUB1 MCTP2 HELLS H2AC21 HLTF CNTRL MIS18A EIF4A3 RBM42 HLA-A PSMA4 NUDT21 NEK2 CBX3 IFITM2 PSMA5 CBX1 NMI PGP NCAPG2 UBB EMC9 PSMA7 MXD3 LIG1 EML4 MX1 DYNC2I2 CCNB1 ATP5MF CCT5 VIM HLA-DRB1 IFITM1 CDKN2D PCMT1 DNMT1 VPS37B H2BC9 H2AC11 DSCC1 PSIP1 IFI27L1 SH3BGRL3 DBI ANP32B PLSCR1 TAGLN2 PPM1G WDR54 GBP5 KIF14 FDFT1 PTP4A2 EFHD2 C12orf57 RSRC1 GADD45B NDUFS5 PHF19 SRSF2 ALOX5AP STIP1 SRRT HLA-DPA1 CENPF POMP RNASEH2B RANBP1 PSRC1 GTSE1 ANLN JUND DUSP5 HAUS4 GSTK1 H2AX IL2RA HMGN3 ITGB3BP HLA-B PFN1 IL2RB PTPN7 H3C10 RUMY2 DUT SAMD9 GIMAP7 CDCA4 SAT1 DUSP2 APOL6 CDCA3 CDKN3 DCTPP1 MZT1 PARPBP H2AZ1 HIRIP3 MYBL2 HNRNPA2B1 HSPE1 HSP90AB1 ITGB2 EIF2S2 UBE2N SYTL2 LIMS1 HAUS8 YIF1B HNRNPD ARHGEF39 JAML PRDM1 SNRPB CIMAP1B MDH1 PSMD8 H2AC17 ASPM MVP IKBIP ZNRF1 CDK6 HMMR NUDC CAPG LST1 HDGF KIF20A GPAA1 ZFP36 UQCC2 RGS1 CLIC1 S100A11 PRDX1 ARPC2 TMBIM6 ODF2 VPS29 SLC4A10 TTK DUSP6 IL7R MAD2L1 UQCRQ H2AC15 NCAPH2 RBBP7 COX8A TUBA1A IDH2 CDC20 HSPA5 KIF11 SOCS1 SUZ12 GBP2 RANGAP1 LAG3 RNF213 CCT2 CDC45 DCAF7 NDUFB3 HSPA1B KLF2 HDAC7 FASLG CD53 RUVBL2 OIP5 CCR4 TANK IPCEF1 HNRNPU SAC3D1 TECR SMC2 PSMB2 KIF4A GOT1 DTYMK PRDX2 LAP3 POLD2 PML ATAD5 BOLA3 VRK1 H4C3 ITGAE IFIT5 TFRC NCF4 STING1 RAB27A OAS3 RSAD2 MRPL51 CDKN2A S100A4 CKS1B H2BC18 PSMB9 RPA3 CYC1 ZBP1 GZMK NUB1 CKS2 GTPBP8 CHST12 HMOX1 POP5 LSM5 ATP2B4 YARS1 SPAG5 MIS18BP1 KLRB1 SAP30 SHCBP1 RHEB CENPU KIAA0319L COTL1 NDUFB6 FTH1 ANAPC15 CCDC34 OSTF1 KHDRBS1 NT5C3A TOPBP1 DYNLT1 LSM7 CDCA2 P2RX5 LMNB2 GINS2 DIAPH3 HSH2D PIM1 CCDC85B MND1 CXCR3 H1-10 MTCH2 CARD16 CHMP5 IFI35 BANF1 PSMB3 TMPO HNRNPC SLC25A3 KIF20B SLC27A2 FABP5 KDM5B GIMAP5 SQLE ODF2L CDCA8 PSMB10 HNRNPF CEBPD HM13 LBR MT2A SPTAN1 PPM1K TUBA1B BAZ1B NME1 RAD21 ECT2 SPC24 GZMM KDSR RTP4 HERC6 CD99 PLAAT4 MCM3 NUDCD2 CTLA4 TXNDC17 TNFSF13B UTRN CMPK2 ZWINT TPM3 PDCD5 CENPE DDX60L C12orf75 GSTO1 LGALS1 ATAD2 TPRKB MRPL37 CEP55 SNRPD1 RFC3 ANXA2 IFI16 H4C4 CCL3 KNL1 JPT1 ENSA HPGD G2E3 TUBB BARD1 ATP5PO TAPBP ADAM19 ACTN4 CYCS TMED9 FARSA CMC2 HLA-DPB1 TRAPPC1 CCDC167 TRA2B H2AC6 MACROH2A1 ZYX DOCK8 LMAN1 NDUFA6 EGR1 FGFBP2 IFI27 POP7 BST2 PCNA TXN CCDC18 ZFP36L1 S100A6 TPT1 KNSTRN RFC2 EDF1 EEF1B2 FBXO5 RIGI BCL2L12 PBK ATP5PF CORO1A CALR SDCBP KRAS GBP1 CD8B NEIL3 MCL1 NOSIP CHEK1 MSC ARHGAP11A TIMM8B PRPSAP1 ENO1 SKA3 SLC2A3 PLAC8 SMC4 HNRNPA1 CCNB2 TXNIP ALDOC RASGRP1 CCT6A MYL6 RAB5IF SYNGR2 ITGA6 H2AC4 APOL3 UHRF1 MZT2B TYMS NELFE PPIH HP1BP3 MCM5 TOMM5 CEP57 SMS ARL6IP1 HOPX PSMA3 RACK1 PTMA UFD1 TIPRL MKI67 PLEKHF1 ARHGDIB SGO2 NCAPG CXCR4 FRMD4B ECI1 UQCRFS1 KIF23 PXMP2 LRR1 H1-5 CD44 CLU TRIP13 NUCB2 KLRD1 ALYREF IFT25 TRIM59 CHD3 BIRC5 TFDP1 PTPN4 USP18 PPA1 CBX5 GBP4 SCAMP3 TGFB1 FXYD5 CKAP2L HMGB2 CCNA2 OAS2 TOP1 H3C8 PCLAF IMPDH2 SMCHD1 PHLDA1 SKA1 RAB11A ATP23 HSPD1 CENPA SNRPC ANP32A NDUFA2 NDC80 SAE1 SLFN5 PRRC2A APOBEC3H FAM111B CDC25B DEPDC1B CALM1 HELZ2 PLEK DDX60 CENPM IL32 GAPDH PPP1CA GNG5 SLAMF7 CLEC2D PARK7 ACAT2 RBM3 CEP78 PTGES3 TRIM22 CDK4 CDK1 RNASEK HINT1 CHAF1A PIN1 MRPL52 SHMT2 NRIP1 CENPN CDCA5 IGFLR1 TALDO1 FUT7 BLOC1S1 VDAC3 PSMA6 PNPT1 TAF15 CENPH PGD ATP5F1B PSME2 GZMH RBPJ GPSM2 MRPS6 COX6C NARF ELOVL1 PRKX TPGS2 RACGAP1 DCTN3 RRP7A POLR2A IL4I1 IFIT2 ITGB7 HSP90B1 HNRNPA0 IFI44 SNX6 RBMX CKLF AOAH EIF3L TXNL4A STIL HSPA1A SP100 BRCA2 PHB2 TMSB4X DDIT4 HNRNPAB ORC6 SSR4 FANCI RBM8A GNLY HMGB3 SPC25 CD55 MT1E PARP12 SAMHD1 NCAPD3 LYAR INSIG1 TRIM28 TUBA1C UBALD2 BRCA1 XPO1 HAUS1 SEC13 RBCK1 DLGAP5 TIMELESS DEK FUS LSM3 SDF2L1 HLA-E ACYP1 IGF2R C9orf40 NASP SIVA1 CCND3 TIMP1 UBE2T ASB2 HSP90AA1 IL16 TMSB10 TMEM106C CDKN2C ENTPD1 CCL4 RALY H2AC20 SNRPD3 SNRPF ADAR IFI6 EIF3F PPIA SMC1A ZFP36L2 RAD51 COX20 IDI1 NFATC3 COX17 ILF2 CD7 CD52 IL23R SELL SEPTIN6 PLAAT3 TNF CD164 HMGN1 ELOC HNRNPDL GLO1 ZNFX1 TPI1 SEMA4A LGALS9 COX7A2 MRPL27 PMF1 SSRP1 UBC SUMO3 SLC25A5 PDCD4 UBE2A MTHFD2 SLBP APOLD1 PTMS RASA3 PRC1 TYROBP INCENP S100A10 SAMD9L H1-2 H3-3B FURIN PHF11 CLDND1 HLA-DRB5 SRP19 HPRT1 AP2S1 NUCKS1 BACC1 IFIT3 MCM7 FOXM1 YEATS4 ISG15 CLSPN LTB CCR1 BTG1 PGK1 GLRX5 LRRFIP1 RECQL BHLHE40 HNRNPM SNRPA TMEM160 KANSL1 TEDC1 PLK1 MCM4 PSMA2 MYDGF KIFC1 ACTB CNPY2 CYTIP XBP1 LGALS3 ERN1 XRCC6 SNRPA1 HAVCR2 NONO SRP9 CTSH DSN1 HINT2 DCP2 PGAM1 DEPDC1 RNASEH2C YPEL3 CFL1 HNRNPH3 NDUFAF3 NUF2 UQCRC1 EPSTI1 EEF2 PIM2 CLIC3 CACYBP WIPF1 SPDL1 POC1A NUP37 ATP5MC3 KIF2C GSTP1 XRCC5 NABP1 H2AC14 IER2 AURKA PTTG1 PARP9 ARL4C LIME1 SELENOS CDT1 BTG2 RAD51C PABPC1 MZT2A RHOA NME2 S100B SLC25A6 RAB29 CCNF EXOSC8 PSMB6 NDUFV2 GGH SKA2 H3C3 DYNLL1 REEP4 BUB1B ILF3 RRM1 CD69 LDLR EIF4A1 AHNAK RHOC RNPS1 CD74 CARHSP1 ATP1B3 MIF STAT1 ARPC5L GZMA KPNA2 CD8A PRR11 ALDOA SRSF10 ASF1B KDELR2 NUSAP1 EBP H2AZ2 N4BP1 SHISA5 TIMM10 PARP14 DBF4 SEC11A CD59 JAK1 LCP1 NUDT1 PSMC3 LSM4 HMGB1 CENPW FEN1 SNRPE PSMD14 SFPQ HADH RAD51AP1 DHFR IRF7 ID2 METRNL NDUFB8 DTX3L ANXA5 GDI2 EIF2AK2 RFC4 CCL5 USP1 ARHGDIA GCHFR KLRG1 CALM2 H2AC16 FAM117A ACTL6A SUMO2 PA2G4 ASXL1 ZDHHC12 TNFRSF18 EIF3G TOP2A DCXR LDHA THOC3 SRSF3 GPR171 CHCHD2 NCAPD2 SH2D1A EIF1 ERG28 LY6E COX6A1 PDIA3 GMNN TAPBPL STMN1 HJURP H4C8 MCM6 IL18RAP NAP1L1 CALM3 CD38 SPATS2L FBL MACF1 CCND2 FDPS GGCT HLA-C YWHAQ H4C6 KIF22 NKG7 TUBG1 DDX5 SGO1 TKTL1 ITGB1 NPDC1 DDB2 ARHGAP19 GNG2 GATAD2A H1-3 H3-3A ARHGEF3 BLM PDIA6 SERPINB6 H2BC11 MYO1G LNPEP SASS6 UBE2L3 TAP1 PBXIP1 PPIB AQP3 ISG20 YWHAZ DAZAP1 HAT1 NUCB1 CNN2 CDK2AP2 SRGN ZNF706 RRM2 POLR2K RBM17 BRD8 SZRD1

Column: mmc5.xlsx-Table_S5_related_to_Figure_4-ENSEMBL
Genes (551): NUGGC SEC31B PREPL EBPL FRAT2 IFI44 KRAS XRN2 BRI3 PARP6 LYST NMU CCDC47 FABP5 MRS2 SOAT2 SLC25A3 RAE1 MZB1 RASGRF2 CTNNA1 STX11 GFER NOP58 ADD3 EPHA1 BACH2 MBP SLAIN1 CHRNB1 ABTB2 PACSIN2 TSLIG3C SNX29 CDK5R1 SLC16A2 LRP8 PDCD4 TMEM42 PSPH ADAM10 ADAM19 CD72 RABGAP1L CASP10 PDE3B YTHDC2 ASB2 ENOSF1 SP100 SUMF2 C16orf54 GMNN SESN1 PRDX4 PLCL1 COTL1 JUNB CDCA7 TRIQK LTA GLT1D1 PRXL2C VWA5A ZNF429 METTL17 LNP1 SLC14A1 FAR1 ODAPH SBNO2 KIRREL2 RXRA CIAO1 DDX41 IL26 FAM43A SQLE ACAT1 LRRC59 INSIG1 TWIST1 AMPD2 STK3 WNT8B MID1IP1 RPN2 ABHD5 FRS2 CD226 ABHD3 ATR HBEGF PROSER2 PNP DGCR6L HSD3B7 SOCS2 GID8 TRAP1 CTSB ULBP2 TSPYL1 RAD51C FARP2 KCNC3 FGD2 SLC25A42 TPRG1L AP5S1 ATP1B3 BCS1L CRY1 SEH1L N4BP1 CD2 DHRS3 CHLSN GPR19 YWHAQ SMAD7 FCHO2 DEPDC1B ZG16B SOCS1 TIGIT GRPEL1 DUSP10 SLC19A1 PRRG2 SELL STOM DHCR7 PCNT BAG2 MUC1 TRABD CBLL1 NCALD POLD2 DYNLT3 TRPS1 STYK1 POU2F2 RCAN3 ARHGAP31 SLAMF7 PEX2 ATP2B4 MED31 ADRB2 TMCC1 OXNAD1 MAP4K2 BLM RFXAP GALNT10 CCDC57 PIK3R1 FBXO4 MVP TBC1D31 PIK3IP1 SMIM10 MMRN1 JAK2 CHEK2 RIMS3 PDCD5 OSBPL10 METTL22 PDIA3 LDLR PLEKHA1 ITGB1BP1 SFXN1 SWT1 DEDD2 SH3BP5 POLE3 MGAT5 NT5C2 PLCB1 RECQL THOC6 HMGCR PIP4P2 BTG2 STAP1 IKZF2 AKIRIN1 LAG3 FUT7 NRIP1 TADA2A STIM1 TBCC ACP6 FBXL17 HLA-DRB1 SSBP1 SLAIN2 MPZL1 NRIP3 UBASH3A B3GALT4 PAQR8 UCK2 SIAE MDFIC FURIN SPRY2 PPIF FAM89A DNAJC1 TMC6 TMEM171 KLC4 ZNRF1 POP5 GSTCD MAF GLDC RHBDD2 IL23A NT5DC2 CARS2 CD59 SPTSSA ZNF207 AKAP7 CDC14A SLC2A4RG PLOD1 PCED1B GLUD1 SIGLEC7 SLC9B2 GREM2 GALM MYBL1 PHF1 NEDD9 RUVBL2 ACAT2 PRMT3 TNFRSF8 RNASE6 EEF1A2 INTS10 MSL2 OGT CSTB OPTN ANGEL1 MRPL23 MTREX USP4 SLC25A12 SLC25A53 ATXN7L3B DHCR24 ICA1 ALG14 NANS FES NKG7 PXK MAPK11 TIAM1 SDHAF1 ADO FDPS DIPK1A ZNF616 EIF3B ADD2 DENND11 AVEN KAT2B LUZP1 HERC3 CUTA DSTN HLA-DRA YBX3 CD320 DTNBP1 NAT10 ABCG1 CTDSP2 IFNG NBDY FKBP1A ZNF71 HMGCS1 IFT52 GSTP1 LPCAT4 SRSF2 LEMD1 RXRB SORL1 IGFBP2 IFI44L ERG28 MXD1 SFT2D2 AMT CD40LG TKTL1 H1-10 GANAB PTPN9 ZNF772 RUBCNL ARL11 HIBADH PDE8A METTL1 VMA22 BLCAP PRDX2 CASS4 CHIC2 TMEM67 HLA-DQB2 PPP6R3 ZNF607 HMGB1 SCRN2 NIBAN1 TPM4 RAB11FIP5 IPO5 BCAT1 DDIT4L CCM2 SNRK TNFSF12 BCL3 STK39 NPDC1 RCAN2 PLB1 GMPPB FGFBP2 PROK2 TBC1D10A F2R TFRC TANGO6 CORO2A APOBEC3H TOGARAM2 CPNE2 CCT5 ARMC1 PON2 ZMAT5 VDAC3 ARL16 KIAA1614 MOB3C MED28 LRP12 CDKN2B HLA-DQA1 CD80 GLUL HDAC8 ANTXR2 DPAGT1 STS OGFOD3 RASD1 NELL2 MFGE8 TESPA1 FHL1 BBS7 TNFAIP8 ADARB1 UBE2L3 CLDND1 SH2B3 KRT86 WNT5B IRF5 MGAT1 YBX1 CDYL2 SPSB2 CDC14B GLIPR2 LAYN KDSR MAPRE2 ADPRH F5 FLOT1 TPST2 SLC5A5 H1-0 UBE2E3 TMEM273 PTGER2 PTK2B UBA5 PPAT BLACAT1 TAGAP GFOD1 ARHGAP9 CA11 XPNPEP1 RGS1 CD79B ESR1 DUSP6 KLRC1 CCNE1 ESYT2 SOCS3 ZDHHC14 GCNT2 NUCB2 SLC20A1 WNT10A TLE1 BTG1 CRY2 DDB1 WWP1 POLR3G BATF RASL11A PLS1 MRNIP SLC39A11 PRSS23 CYBC1 CEP112 ISL2 HLA-E NME7 TENT2 NARF PLIN3 LPIN2 WDR12 LGALS9 MYC MDH1 RAB29 CCT3 ZNF3 ZCCHC3 COLQ CLEC2D SGCB ADAP1 PHKA1 KBTBD11 TMEM164 TRERF1 GZMB PRDX1 IVNS1ABP ALDH18A1 ITGAE BATF3 TXNIP DUSP14 STAT4 ZNF880 MYO1D LBH TENT5A CRYBG1 ACOXL PDGFRB HLA-DPA1 RGS2 PEAK1 PYHIN1 GFI1 CDKN2D TUBB3 PPARG TIMM21 ANXA5 GLB1L3 ROPN1L LST1 PDP1 PPA1 NAB2 HLA-DOA STARD6 PPIL1 SPON1 KCTD10 HLA-DRB5 PKM LDAH ZFYVE19 IARS1 HLA-DQB1 UAP1 PDE7A CDR2 DCBLD1 CARS1 KLHDC2 RBM3 MPV17 TSEN54 ZNF225 HSP90AA1 HK1 NDUFB10 CEMIP2 PPT1 HOXB9 CCND2 CORO1C HS6ST2 DUSP2 ZBTB22 ITGA3 GALNT4 TMEM170A EEPD1 HAUS6 PTPN4 STON2 PPP2R2B OSBPL9 IGFBP7 GNPTAB SLC27A2 LIF PLXNC1 PDLIM1 CARD8 SEMA7A CLU KCNQ1 HLA-DMA ATG16L1

Column: mmc5.xlsx-Table_S5_related_to_Figure_4-ID
Genes (552): EEF1A2 HLA-DMA TNFRSF8 LDLR RUBCNL DUSP10 PYHIN1 FDPS ISL2 TIAM1 ZNF225 FRS2 TBC1D31 SPON1 KAT2B STIM1 PIK3IP1 ATG16L1 ESYT2 POLR3G CASS4 STX11 SQLE CD80 NIBAN1 BTG1 HMGB1 SLC25A12 GLB1L3 MSL2 OSBPL10 FARP2 PAQR8 NRIP1 DYNLT3 ZG16B DUSP6 AMPD2 PRRG2 TXNIP IGFBP7 TENT5A VDAC3 FGD2 ADARB1 METTL17 METTL22 ABTB2 SNRK RASGRF2 OXNAD1 ALDH18A1 PDGFRB COTL1 PLB1 HLA-DRA CLU GALM TWIST1 HLA-DOA HLA-DRB5 MFGE8 BRI3 CARS1 GRPEL1 TMCC1 CHIC2 OSBPL9 AMT ANTXR2 YBX3 RGS2 SOCS3 SOCS1 HMGCS1 RABGAP1L PRDX4 CORO2A KLHL23 TSEN54 NANS DDX41 PDE3B SOCS2 TMEM171 MYO1D SRSF2 NKG7 SNX29 PPIF TNFAIP8 DHCR24 PHKA1 BATF MZB1 ABHD3 ULBP2 ARHGAP9 TSPYL1 CIAO1 HLA-DQA1 CTSB CCM2 ICA1 RBM3 ZMAT5 CDC14A NDUFB10 SPRY2 CD79B PSPH SLC14A1 TLE1 N4BP1 RUVBL2 ACP6 ITGA3 PPP2R2B FRAT2 ADO POP5 SFT2D2 ADD3 KLRC1 ABHD5 MMRN1 RCAN3 TRPS1 GANAB KCTD10 LUZP1 NPDC1 POU2F2 MAF DSTN MTREX ASB2 SLC27A2 LRP8 SLC2A4RG DPAGT1 ZNF607 MGAT5 OGFOD3 NARF GMNN BLACAT1 ATP2B4 LAYN IFI44 METTL1 XRN2 SIGLEC7 CD320 H1-0 ARHGAP31 HSP90AA1 IFT52 LAG3 BAG2 SELL TIGIT FUT7 IKZF2 CLEC2D IL23A CRY2 HLA-DPA1 PLCB1 HOXB9 RECQL PNP FES THOC6 NOP58 PDLIM1 SDHAF1 CEP112 PLIN3 F5 TNFSF12 TIMM21 FURIN OPTN ADAM19 BCL3 AKIRIN1 COLQ KLC4 GFI1 PROSER2 CHLSN CRY1 LYST CYBC1 ADAM10 PPIL1 PLEKHA1 CCT3 ENOSF1 MVP RXRB TADA2A SLC9B2 PDCD5 OGT GCNT2 SMAD7 CTNNA1 CD2 TMEM164 KRT86 DHCR7 CCND2 LGALS9 FAM89A IL26 IVNS1ABP ARMC1 HAUS6 SEH1L ROPN1L DCBLD1 UBE2L3 RGS1 CD40LG BCAT1 SLC19A1 GREM2 SH3BP5 PRMT3 PLCL1 GLIPR2 TPM4 SLAMF7 CLDND1 SOAT2 GALNT4 WNT8B RASD1 JAK2 F2R TMEM170A IARS1 MRPL23 NCALD SLC16A2 PON2 EIF3B PREPL RCAN2 NUCB2 DIPK1A TBC1D10A TRIQK BACH2 LDAH KBTBD11 IGFBP2 LRRC59 ZNF3 ATP1B3 ZCCHC3 C16orf54 TOGARAM2 FAR1 KIRREL2 PPA1 CBLL1 ITGAE GMPPB NAT10 TUBB3 PACSIN2 PRSS23 ZNF772 SEC31B TESPA1 FCHO2 DUSP2 BATF3 PXK RAB29 IFI44L LPIN2 CDKN2B FBXL17 POLE3 CCT5 YWHAQ CEMIP2 WNT10A TRABD PEX2 ZNF429 GSTP1 CTDSP2 WWP1 MED31 DHRS3 SLAIN2 LST1 CCDC47 IRF5 RPN2 PPARG GLDC ACAT1 UAP1 TRERF1 CCNE1 EPHA1 ZNF71 HS6ST2 PDE8A SFXN1 MDH1 ZFYVE19 MXD1 PEAK1 SPSB2 FBXO4 RXRA NRIP3 PHF1 GLT1D1 MDFIC GLUL CDK5R1 LBH ANXA5 MPZL1 EBPL STK3 GFOD1 VMA22 CDR2 LNP1 STON2 ZNF616 SLC39A11 MUC1 ZDHHC14 ACOXL PLS1 KDSR CARD8 KLHDC2 BLCAP PIP4P2 CD226 UBE2E3 PDE7A CUTA INTS10 PROK2 B3GALT4 CORO1C HBEGF NAB2 CSTB HMGCR PIK3R1 TMC6 GZMB ERG28 TAGAP TFRC JUNB SESN1 NMU DENND11 SP100 PCNT MRNIP MOB3C UBA5 ADD2 NBDY PLXNC1 ITGB1BP1 WDR12 CDCA7 GNPTAB PRXL2C POLD2 RAD51C FABP5 STK39 RIMS3 SUMF2 PCED1B CCDC57 ARL16 HLA-E TMEM273 STS DGCR6L PTK2B TENT2 MED28 KCNC3 FHL1 ZNF207 LIF PKM PDP1 ADAP1 MAPK11 PPP6R3 ADPRH PTPN9 PDIA3 GALNT10 RAB11FIP5 FKBP1A MRS2 HLA-DQB1 CDKN2D MID1IP1 KRAS PRDX2 SWT1 TPRG1L XPNPEP1 TMEM67 SMIM10 SCRN2 TANGO6 ZNRF1 KCNQ1 TKTL1 NEDD9 BCS1L HIBADH RAE1 SPTSSA SSBP1 MYBL1 CARS2 DEDD2 ZBTB22 UCK2 ATXN7L3B ATR GFER ALG14 ZNF880 NELL2 CRYBG1 PTGER2 SBNO2 DNAJC1 INSIG1 TPST2 PLOD1 BTG2 ADRB2 HDAC8 HERC3 NME7 PTPN4 SLC25A53 STAP1 SLC20A1 SLC5A5 NUGGC DEPDC1B DTNBP1 CA11 HK1 SORL1 FLOT1 BBS7 BLM SGCB APOBEC3H SLAIN1 RASL11A SLC25A42 MGAT1 IPO5 FGFBP2 RNASE6 PPT1 LPCAT4 SEMA7A GSTCD CHRNB1 TMEM42 EEPD1 IFNG H1-10 GLUD1 AKAP7 USP4 CD59 STYK1 STAT4 ACAT2 LRP12 STOM CHEK2 CASP10 SLC25A3 YTHDC2 CDYL2 YBX1 RHBDD2 HLA-DQB2 TSLIG3C PPAT NT5C2 DUSP14 AP5S1 PRDX1 GID8 VWA5A ANGEL1 CD72 MAPRE2 LTA STARD6 DDB1 ESR1 TRAP1 FAM43A MYC TBCC MAP4K2 HLA-DRB1 SIAE CPNE2 KIAA1614 ARL11 HSD3B7 PDCD4 PARP6 NT5DC2 ODAPH AVEN RFXAP SH2B3 DDIT4L UBASH3A WNT5B GPR19 ABCG1 CDC14B LEMD1 MBP MPV17

Column: mmc6.xlsx-Table_S6_related_to_Figure_4-ENSEMBL
Genes (910): CCNI VASH2 TXNRD1 CCNB1 CENPW RXRA PSMA5 CSRNP1 AGPAT5 PA2G4 PFAS KPNA3 LDLR TFAP2A AOAH CCDC77 HEXIM2 CDO1 RASGEF1A TUBG1 CCNY LIPC BMPR2 SLF1 MALT1 RPL36AL CTSF MRNIP TSPAN33 MSH6 CIB3 SOAT2 PSMC2 CHIC2 CAMK2G UFD1 OLFM2 PSEN1 ITGA6 SNRNP25 P4HA2 ZNF740 PSMG1 EIF4A3 FAAP20 METTL1 DNAL4 SAR1B IFFO2 LSS SEC31B MTO1 ELAVL1 PLK4 DNM1L FUT7 MATK USP13 LPIN2 TMEM123 PIP4K2B ALOX5AP DNA2 COXFA4 GALNT4 C16orf54 HYCC1 MTF2 KCTD11 PARP6 KRAS PSMC3 RDH10 ZNF84 SGF29 IKZF5 CPNE7 SQLE AP1M1 DDB1 CCT7 ENTPD7 CD27 CHUK ADORA2A KAT2B SLC1A4 KLRC1 ZNF101 EZH1 ATR ANTXR2 DGAT2 ARL13B RNPEP EIF3J CD44 ACAT2 SPAG1 ISCU GLTP DCAF13 CTU2 UBE2G1 JAML HDGF RBM43 TRAF4 MPDU1 ECT2 OPTN PHB1 CARS2 HAUS6 TMEM91 SEL1L3 CACYBP TP53I11 ADARB1 KPNA2 COX19 CARD8 UBR7 DEPDC1B GATAD1 STYK1 NCK2 ZCCHC24 DAPK2 GLDC ZNF71 PRR33 ERAP1 CALHM2 CETN2 HMGCS1 YPEL1 RARS1 ZFP14 CTSD ZNF586 PSMD1 PPP2R1B SAXO6 ZNF33B GREM2 PCNT ACADVL NUP88 UBE2A ZNF581 DUSP2 TMEM178B CCNG2 PRKX CLEC12A TNFSF12 ACSL3 RUVBL2 EBP CD80 CMTM3 NUP93 THAP3 SOWAHD FAM43A VPS25 ASL MACROH2A2 NUTF2 HCFC1R1 DBI ALG8 ERG28 TNFSF8 RAP1GDS1 CCT6A EXOC6 CTSG POLE3 PRDX3 SLFN12L TAFA2 PPIF PCCB SIGLEC7 CTPS1 GCH1 BMAL2 TFRC ACOX1 VBP1 ASB9 KLRG1 TPM3 TTC9 GHDC TCEAL4 SMAD4 NUCB2 GAR1 RPS6KA5 PLEKHB2 THRA EIF5A2 PDGFD ARPC1B KCNQ3 MAF RPA1 HIF1AN CD8A PRKCE ZWILCH CHD4 TLE1 SOCS2 UBE3C CD99 NAT9 CTBP2 STK17A MGAT1 TMEM170A PSMD11 PLXNC1 ACTA2 INIP TRIP13 ZNRF1 PTPN3 MICB DSCC1 S1PR2 ZRANB3 GTPBP8 PDCL3 RNF166 CREBRF FYN KARS1 TANGO6 ADGRG3 CACNA2D4 PRDX1 FGD2 PCYT1A DRC8 AFG2A USP6NL HMOX1 SDSL STEAP1 UBXN6 GID8 MAGEE1 FOXRED1 TXNIP PSMD3 FURIN TEX264 MVK P2RY11 PDLIM2 KIF3B DHCR24 SFXN3 SUPT3H AACS VPS37B NOMO1 IL3RA GK SKAP1 BLVRA PRADC1 IL21 RDH11 GTF3C3 CHMP3 RAD51C FBP1 AHSA1 GNPDA1 PLEKHF1 STX11 ARSB PSMA3 FARP2 GMCL1 ZFAND2A FKBP1A HNRNPA2B1 TTI1 KCTD10 SMU1 PLS1 LMNTD2 ZBTB22 AGK SRSF7 CHAC2 CPEB2 ARPC5 FES IFNG GFM2 KLF6 CCL5 NDUFS1 MYB IGF2R UBA5 FUCA1 PHLDB2 GGH TTYH1 CBX7 CD40LG SRRT PSMD14 CCDC57 TCTN3 VPS29 HMGB1 DOK2 AURKA MLH1 PPIL1 MAPK6 SLC41A2 PCED1B SEMA7A PRMT1 LAPTM5 RPL26L1 CBLL1 URM1 RBM38 FADS1 LBR GLA GNL3 SERPINH1 CEP112 UBE2V2 GPR162 CDC50B TM7SF3 EXOSC3 CEBPA IER5L PRMT3 FH ZBED11 GPATCH11 CA11 TMEM238 RGCC MAGOHB SNRPA1 PSME2 IPO11 SHISA2 CD300A MAST4 TYROBP DNAJC10 CDC42EP3 MORN3 LCP1 SIX4 YTHDC2 ARFIP1 HOXB2 CCR7 KRT18 ELOC PXK DNAJB2 NRIP1 TGFBR2 PHF7 CSTB ZMAT5 MAPK1 TRNT1 PTPN22 B3GALT4 LRP8 FDPS SUSD3 TGFBR1 MBNL2 NR3C1 AKAP7 SLAIN1 TIPRL NDUFA6 CNOT9 SYNGR1 ACADM PM20D1 DRC2 NSG1 ITM2B TERF1 CEP76 TRAPPC2 SLC25A38 PPHLN1 CSTF2 IFT81 EBNA1BP2 CBX1 OXNAD1 ATG3 FAM229B FABP5 GYPC RECQL GORASP1 XRCC6 DUSP23 USP25 NQO1 NAGA SFT2D2 ILF2 MED10 ZFP36L1 VPS28 MYL6B SLC35D2 TMEM71 FASTKD1 SNX21 MAPRE2 GPR19 CISH VRK1 STK26 LYAR UQCRC1 BTG1 CYTH4 POMP BBS7 WDR12 STK3 C4orf46 P2RX5 EIPR1 CYGB DUSP5 LST1 ASRGL1 SCML4 MDH1 CEP55 SRSF2 INTS10 PIK3IP1 GPSM3 FASTKD5 PDGFRB NDUFB6 INSIG1 DLD PLEKHA1 ATP8A1 MRPL13 H2AZ1 ZNF207 BRIX1 H2AC25 ANP32E DNAJA1 CBLB CCNE1 DHX15 LRR1 HAPLN3 CCT5 EIF2B3 GLB1L3 NDUFAF6 PIR TMBIM1 ABHD5 BIN1 PIK3R4 HBS1L HLA-E CCNA1 SUSD1 TXN PSMA6 ME2 RNF157 SPDL1 HACL1 SPRY2 SLC44A2 LAMB1 MCCC2 BRI3 SLAMF7 WNT8B NTN4 SCML2 B4GALT1 NEK3 NANS SF3A3 IGFBP2 SLC37A1 GSTP1 WIPI1 GNLY PSMA4 AAGAB EAF2 NUP37 DEDD2 RGS19 TMIGD2 TSLIG3C ATP8B2 TADA2A POP5 XRCC5 BATF3 GMPPB EIF5B ADO PNMT STIP1 CMC1 ABCG1 RAB4A NASP CCT2 UBXN10 MARCHF8 CYCS CLCN3 MUC1 KIFBP PSMD6 HSPA2 API5 POLD2 TXNDC17 GOLGA8O NEDD1 ETFA NDRG1 TIMM21 TNIP3 ARF6 AVEN USP4 APOBEC3H PTTG1 SPNS3 RNASET2 RFC2 LSR CRY2 OIP5 C3AR1 EPHA1 THAP8 INTS7 DUS2 NEU3 RPL39L UBR1 IFT140 SIRPG CSE1L CD37 RAE1 NAAA SOCS5 ATP1B3 TIGIT VAX2 UBE2L3 ZCCHC3 RXRB PDE12 PRPS1 YPEL2 GOT1 CUTA RBL2 ERAL1 ARMC1 DBP TESPA1 HGSNAT RABGAP1L ZBP1 TIAM1 ZNF773 UNC93B1 RGL1 ADAMTS1 MIEN1 SLC41A3 EPS8L2 UCK2 YBX3 TPMT SELL LARS1 RBBP7 GLIPR2 GNB4 LY6E AP1AR FRS2 NOP58 NELL2 SLC44A1 TRAF5 RTCB DGCR6L ADAM15 RGS3 FBLN5 RHOF PPM1M GJC2 FLI1 CCR4 DMTN RGS14 KCTD9 BYSL CLASP2 MAP3K8 TRAPPC4 UBE2H DOCK5 ABHD4 GSTCD HBEGF SPTSSA ARIH2 MYLIP SRSF10 DALRD3 PON2 UCHL5 SLC5A5 IL24 GZMH TMEM273 APBB1 NFKB2 NUP107 RUBCNL DHRS1 TUBD1 MAP2K6 TTYH2 USE1 NUP58 BCS1L HENMT1 CD99L2 CAVIN3 POLR2K OXCT1 SLC25A53 CXCR4 TPM4 MVP ABHD14B RIMS3 HSD17B10 TMEM156 CCDC107 SHCBP1 CAPN12 FEN1 UTP11 PDCD5 MAP3K20 IARS1 OSBPL2 HSP90AA1 NUF2 DNAJC4 ZW10 CD52 NUP160 CIRBP GFOD1 SEPHS1 ATP5F1B MCTP2 POLR3G PSMD2 MRS2 MT2A SNRNP40 PLCD1 ADRB2 CHRNB1 PRAG1 TMEM67 FGD1 TBC1D31 PLP2 PPAT LRRC59 RASSF3 RAB44 IRAK3 GNPTAB RASSF1 SRR SEH1L PIGP PANK3 ITGA2 MTCH2 GPAA1 CNOT6L ODC1 FAR1 NOTCH2 IL18R1 DHRS7 TRAF3IP3 CRIP1 RBCK1 DPP3 GMNN EIF3G VWA7 PGD CD200R1 AP3S2 LAPTM4B RNF113A STARD6 EVI2B SOD1 C3orf18 GGA1 BLM RGS2 UBE2QL1 STK39 TPRG1L PGLYRP2 AASDH MAP1LC3B TMEM42 GTPBP4 MSMO1 TDG NUP35 CEACAM21 ADAM19 TASL PDCD4 ELAPOR2 LPCAT4 CRYBG1 CYP4F22 ACLY DNAJC15 EEF1D HNF1B ZNF3 DENND5A PCNX2 CLN3 KLC4 METTL17 ATOH8 ABCD3 TMEM208 HOPX FLAD1 RBMS1 APOO CENPQ NRROS TIMM50 KBTBD11 UBAP1 ATAD3B ISL2 CLTRN SPPL3 COTL1 PIMREG MTFR1 TIGD6 H1-10 NR1D2 ACAT1 CHCHD4 QTMAN AGPS SNRPG CHEK2 CDCA7 ERI2 CCT3 BOLA3 ADAT2 SHISA5 DSTN PSMB2 ABCB1 PODNL1 TMEM242 SRA1 NDUFAF3 CYC1 TCEANC NSMCE4A MACROH2A1 CD151 NR1D1 RPA3 CYTH2 CD58 DHCR7 PSMB4 HSPA14 PLEK SCRN1 SH3BGRL HASPIN ALG14 HSD17B11 NMT2 ELOVL1 HIF1A RRP9 C18orf54 SLC14A1 ATP5PF TAF1B FBXL17 CTNNBL1 GART MOB3C RB1 MPZL3 PIGX OSBPL10 RPS6KA1 POP4 KLF9 DTX3 FAR2 HAT1 VEGFA ZFAND3 PROCR TALDO1 DTYMK LBH U2AF1L4 SMAD7 BAG2 ADAP1 C11orf21 SPTY2D1 RETREG3 CASP3 TBX19 FLOT2 FCMR BCL2L12 IDI1 HMGCR FDFT1 EEIG2 CLIC5 SIGIRR JPT1 POLR1F PRKAR1B GRK3 WNT5B CPQ SLFN13 UBXN11 TMC6 ZMPSTE24 USP31 METTL22 NIBAN2 SYTL1 SRSF3 SETDB2 XKR6 MID1IP1 SASS6

Column: mmc6.xlsx-Table_S6_related_to_Figure_4-ID
Genes (914): GCH1 ARPC1B RXRA VPS29 KCTD11 EIF2B3 TIAM1 TXNDC17 ZNF33B DNAJA1 SKAP1 RAE1 TM7SF3 HYCC1 DRC2 ACADVL TRAPPC2 NDUFA6 USP25 VASH2 FBXL17 P2RX5 RB1 DTYMK SHISA5 CD80 ELAVL1 SNRNP40 CCDC107 RNF157 PANK3 AGPS RGL1 EBP CSTB GNB4 MOB3C TFAP2A FDFT1 BRIX1 RAB4A GNL3 MIEN1 PGD FGD2 PRMT1 DNAJC4 ATP8B2 USE1 BMAL2 SPTY2D1 DUS2 CARS2 IARS1 MRS2 OSBPL2 LSR BTG1 JAML RNF166 TLE1 ZNF207 ARFIP1 GLTP CTSG FARP2 RDH10 TMEM242 CDC42EP3 XRCC6 DHCR24 DAPK2 LYAR SRRT TRAF4 LDLR ITM2B CLCN3 ABHD14B MALT1 RPS6KA1 KPNA3 CCT2 GPR19 PPM1M DUSP23 PSMA5 STIP1 HAPLN3 PCYT1A GID8 YBX3 THAP8 TCEANC NRIP1 ZFAND3 DALRD3 GLDC RASSF3 ATG3 SLC25A38 ITGA2 CPQ ME2 OXNAD1 KLF6 CYGB FLOT2 TPMT ELOVL1 LBR TSPAN33 GALNT4 DEDD2 TXN KARS1 HSD17B11 PPHLN1 TMEM67 ERG28 PSMA4 HGSNAT NELL2 PSMB2 DNA2 CD37 FURIN MPDU1 TCEAL4 TMEM71 IGFBP2 H2AZ1 TMEM273 POLR1F PM20D1 SHCBP1 CCNG2 CIB3 HDGF H2AC25 GFOD1 PIGX HASPIN NOP58 TSLIG3C PSMD2 ADORA2A ANTXR2 TIGIT XRCC5 SCRN1 HIF1AN NQO1 STK26 RGS19 HNF1B TRNT1 CYCS GFM2 SIRPG MCTP2 POP4 PLP2 HLA-E ZMPSTE24 RETREG3 SLC41A3 STK17A PLEKHA1 SIX4 ELAPOR2 AASDH JPT1 SLAMF7 NAT9 CD58 MLH1 RIMS3 ITGA6 MUC1 ERAP1 TUBD1 CD8A DNAJC10 POLD2 CEBPA CCDC57 GSTP1 SASS6 NOMO1 MAGEE1 KLC4 SEH1L HOPX RHOF ALG14 KLF9 SAR1B AHSA1 ELOC PFAS PSME2 CAPN12 DNM1L PIMREG WIPI1 CSTF2 CIRBP GRK3 TYROBP PSMC2 EZH1 SUSD1 SRSF2 NUP160 TFRC IFT140 CD99L2 METTL17 AKAP7 PRPS1 PDLIM2 AACS UBE3C RGS2 ARIH2 SOD1 NUP58 TMIGD2 CBX1 TMEM170A ACTA2 PHB1 LARS1 SMAD7 PDE12 PTTG1 CXCR4 FASTKD1 DCAF13 APBB1 LRRC59 NDUFAF3 MAST4 GMCL1 TMEM238 ACAT2 RNASET2 ABHD4 NUP93 BCL2L12 UNC93B1 SETDB2 VPS25 DSCC1 DSTN RTCB CCT6A ALG8 RPA1 CTSF NSG1 PSMC3 SRSF7 TERF1 SLFN13 CHMP3 INIP SQLE BMPR2 CCNE1 ARF6 WNT5B SNRNP25 UBE2V2 HAUS6 SF3A3 THAP3 GGA1 DMTN CDCA7 AOAH FUCA1 BIN1 BRI3 EEIG2 CDO1 IKZF5 DOCK5 SYTL1 CD99 CCR4 LCP1 PLXNC1 UBXN10 SPAG1 ZFAND2A DHX15 ANP32E LRR1 TIGD6 FASTKD5 ECT2 TGFBR2 MED10 POMP SPRY2 NDUFS1 CD52 SOWAHD KLRG1 POLE3 PRKX NCK2 NUCB2 MVK PLEK GAR1 BATF3 LST1 UBAP1 GOLGA8O EIF3J PIK3R4 DNAJC15 ILF2 GYPC TANGO6 TIMM50 VEGFA SLFN12L IDI1 SNX21 CCNB1 TADA2A TTC9 TMEM123 DGAT2 LIPC ZNF84 SNRPG EEF1D PSMA6 PSEN1 GLIPR2 USP31 HSPA14 CHUK EIF3G KIFBP PTPN3 CREBRF UBE2H SLC5A5 EXOC6 FLI1 DENND5A CYTH4 SELL SUSD3 FABP5 B4GALT1 NUP37 MORN3 DRC8 FBLN5 SEMA7A TAFA2 PIR ARMC1 ADAT2 APOO EPS8L2 CASP3 PIK3IP1 HSPA2 PCNX2 ZNF773 HENMT1 CPEB2 MGAT1 CCT7 BAG2 NRROS CMTM3 UBR7 RARS1 PDCL3 FYN TXNRD1 NOTCH2 THRA SMU1 GTPBP4 MATK EVI2B CYC1 SEPHS1 SRSF10 PRR33 WNT8B IL24 SMAD4 NR1D1 FAR1 MAGOHB FDPS PRADC1 RGS3 PIGP BLVRA SYNGR1 UBXN6 B3GALT4 CA11 CYTH2 OSBPL10 CNOT6L SOAT2 PODNL1 KBTBD11 DTX3 AAGAB GPATCH11 GGH TMC6 RBM38 C4orf46 SLAIN1 TIMM21 CAVIN3 MAP3K8 KIF3B TTI1 ODC1 H1-10 TMEM91 VBP1 MAP3K20 AFG2A DHRS7 ARL13B USP13 INTS7 MICB CCNI RBMS1 TGFBR1 TTYH2 MDH1 PON2 MACROH2A1 IL21 UCHL5 GPSM3 CENPW SFT2D2 CISH DUSP5 PDGFRB LPCAT4 DBP GNLY SLF1 RBBP7 ACLY TBX19 ADAMTS1 ENTPD7 PPP2R1B GNPTAB CD300A RXRB TNFSF12 LAMB1 INSIG1 SERPINH1 FH HMGCS1 RPL26L1 FAAP20 RAD51C SRR MAPK1 CBLL1 P4HA2 C3orf18 ATP1B3 HAT1 TPM4 POLR2K C18orf54 CENPQ CCNY ADAM19 MRNIP AVEN TP53I11 ZNF3 GK ACOX1 UFD1 PRDX1 APOBEC3H GMNN PIP4K2B CRYBG1 PTPN22 PSMB4 ATR PLEKHF1 ZBP1 LAPTM4B ZCCHC3 ACSL3 GMPPB RPL39L HOXB2 PSMA3 TDG UBR1 PLA2G2C DOK2 UBE2G1 COX19 TASL KLRC1 SIGIRR DPP3 OPTN RNPEP ACADM RUBCNL METTL1 MYLIP YPEL2 NANS PLEKHB2 RASGEF1A SLC14A1 EIPR1 PCCB EIF5B UBE2QL1 UBA5 BCS1L HMGB1 LBH PCNT HBEGF LMNTD2 STYK1 PSMD6 ASL KLHL23 C16orf54 PCED1B POLR3G GORASP1 SGF29 CD27 SCML4 CSE1L PARP6 IRAK3 SAXO6 AGPAT5 NCOR2 DHCR7 MYL6B CCR7 VPS28 PSMD3 CHD4 CDC50B HBS1L QTMAN GATAD1 CUTA LPIN2 PRMT3 FAM229B MBNL2 CEP76 RPA3 SLC37A1 PLS1 P2RY11 TAF1B HIF1A GPR162 METTL22 RPS6KA5 BOLA3 ACAT1 HEXIM2 CTU2 C3AR1 PRDX3 YTHDC2 STARD6 FLAD1 LY6E GTF3C3 RFC2 EBNA1BP2 FBP1 RASSF1 DBI URM1 CTSD CYP4F22 CMC1 NAGA CRIP1 ADRB2 GTPBP8 FRS2 ADO AURKA DEPDC1B ADARB1 SPTSSA CTNNBL1 PGLYRP2 STEAP1 NTN4 ISL2 OLFM2 SEC31B ABCB1 CHEK2 MAP1LC3B CD200R1 IFFO2 ZW10 AP1M1 EIF4A3 OIP5 DDB1 TALDO1 TXNIP SDSL CHIC2 SIGLEC7 PPIF ZBTB22 FEN1 ISCU VRK1 TNIP3 RPL36AL RAP1GDS1 ERAL1 CD151 ZCCHC24 EAF2 RRP9 SNRPA1 CLEC12A U2AF1L4 CBX7 STK3 TMEM208 MTF2 INTS10 ARSB IFNG ADGRG3 MSMO1 RAB44 HNRNPA2B1 USP4 ABCG1 TPRG1L SLC1A4 KCTD10 RECQL STK39 MRPL13 USP6NL CAMK2G NEU3 AGK CEP55 ZNF586 ATP5PF IGF2R TTYH1 RBCK1 ZFP14 MTFR1 TRAF3IP3 MCCC2 ATP8A1 MYB MTCH2 DGCR6L HMOX1 CHCHD4 RBL2 MAP2K6 ZNF581 PHLDB2 CCDC77 RDH11 PLCD1 HSD17B10 RGS14 SUPT3H HCFC1R1 GPAA1 ABCD3 MAPRE2 RGCC BYSL CCT3 CCNA1 SPDL1 GREM2 SLC44A2 SOCS2 AP3S2 NEK3 S1PR2 CTPS1 SCML2 KPNA2 SLC25A53 RBM43 NR3C1 NMT2 GNPDA1 CLASP2 PRKAR1B ZNF740 CACYBP AP1AR LRP8 FCMR LAPTM5 PSMD1 KAT2B SPPL3 CEP112 IL18R1 FADS1 GLA VWA7 TBC1D7 NUF2 SH3BGRL PDGFD NR1D2 FGD1 ETFA ZRANB3 CPNE7 VPS37B GZMH TIPRL PHF7 NUP88 PRAG1 MTO1 CLTRN FUT7 NDUFB6 DUSP2 RABGAP1L TCTN3 SRSF3 CRY2 ERI2 ZNF101 ARPC5 TUBG1 CETN2 NAAA CARD8 MPZL3 UCK2 ALOX5AP SFXN3 DLD RUVBL2 NDRG1 CLN3 MACROH2A2 TESPA1 SHISA2 API5 XKR6 PPIL1 PNMT RNF113A MAF CD40LG SLC35D2 GSTCD EIF5A2 EXOSC3 FAM43A BBS7 PLK4 COTL1 NEDD1 ZNRF1 PDCD4 CNOT9 CCT5 HSP90AA1 CLIC5 FES SLC41A2 HACL1 SRA1 GLB1L3 CSRNP1 CEACAM21 MAPK6 NUP35 YPEL1 NIBAN2 SLC44A1 IFT81 GHDC TMEM156 MID1IP1 NFKB2 PROCR POP5 ZMAT5 DNAL4 UBE2L3 IER5L UQCRC1 TRAPPC4 SPNS3 GOT1 BLM ZBED11 ASB9 MSH6 CD44 IPO11 PSMG1 IL3RA TRIP13 NDUFAF6 UBE2A ADAP1 PSMD14 TMEM178B ABHD5 UTP11 GART EPHA1 ZNF71 DHRS1 VAX2 TNFSF8 ATP5F1B C11orf21 PSMD11 LSS OXCT1 CHAC2 KRAS PPAT HMGCR NASP MARCHF8 CACNA2D4 ADAM15 TMEM42 CHRNB1 TMBIM1 ATOH8 TBC1D31 SOCS5 ATAD3B KRT18 CBLB KCTD9 FOXRED1 CTBP2 MT2A DNAJB2 WDR12 PDCD5 KCNQ3 TRAF5 FKBP1A GJC2 PA2G4 UBXN11 CCL5 PRKCE CALHM2 STX11 PXK ZFP36L1 NSMCE4A MVP TPM3 NUTF2 TEX264 FAR2 ASRGL1 COXFA4 NUP107 SEL1L3 ZWILCH

Column: mmc10.xlsx-Table_S10_related_to_Figure_S8-GeneName
Genes (105): TENT5A IVNS1ABP ARHGAP31 YBX3 BAG2 SOCS1 STYK1 SH2B3 PLXNC1 RCAN3 CD40LG DUSP6 RAB11FIP5 BCAT1 STX11 UAP1 BCL3 FURIN NUCB2 FGFBP2 SH3BP5 KCNC3 WNT10A LYST HLA-DRB1 TPM4 BATF BACH2 CPNE2 TUBB3 ATP2B4 LAYN SMAD7 APOBEC3H ACP6 BATF3 NKG7 GLUL UBE2L3 NMU YWHAQ CCDC57 RIMS3 TIAM1 NARF PRRG2 DHRS3 VDAC3 PPP6R3 DUSP2 XPNPEP1 SOCS2 SELL PYHIN1 RAD51C RUBCNL PRSS23 PTPN9 TBC1D31 DUSP10 MDFIC MGAT5 EEPD1 GREM2 CLU SBNO2 LAG3 PDLIM1 ANXA5 GZMB SEC31B ULBP2 SLC20A1 IL26 COTL1 NEDD9 CTSB JUNB RGS1 WNT8B ADO TBCC KBTBD11 ITGB1BP1 GALNT10 ABCG1 SEMA7A VWA5A TNFAIP8 CD226 SLC19A1 HLA-DQA1 NRIP3 TRERF1 F5 IFNG TNFRSF8 CHEK2 CDR2 SOCS3 LIF CCNE1 SLAIN1 FGD2 NELL2

Column: mmc11.xlsx-Table_S11_related_to_Figure_7-name
Genes (251): NFYB ZNF528 ZNF382 MAZ ELF2 MYC NFKB1 ZBTB32 TRPS1 ELK1 MYB NR3C2 MAFF ZNF324 RFX2 ZNF257 CTCF FOXO3 JUN FOSL2 ZSCAN29 DBP TCF3 NR1D2 RBPJ RORA ZNF341 IRF8 BCL6 MEOX1 GATA3 HIC2 ZBED2 IKZF1 TBX6 RARG TGIF1 HSF1 ZNF143 ESRRA ZNF76 HOXB2 E2F3 ZBTB7B ZNF708 ETS1 KLF2 ZNF384 ZNF652 NFIL3 MSC E2F6 EGR1 SREBF1 ZNF582 THRA CEBPB SMAD5 RUNX3 ZBED1 ATF6 KLF16 ZNF8 VDR ZNF416 CREM ELF1 TFDP1 NFE2L2 CBFB HIF1A POU4F3 KLF3 ZNF16 TFCP2 FOXD2 GABPA IRF3 ERF NR3C1 CEBPD ZNF189 HMBOX1 KLF10 ZEB1 ZNF24 ZBTB26 E2F2 NFYA SP2 RELB HOXB7 REL RFX3 ETV1 BATF RFX1 PRDM1 TCF12 KLF9 MLX KLF12 SOX12 ZNF669 ELK3 IRF2 GMEB2 RELA MTF1 USF2 MSANTD3 EOMES ZNF574 ELF4 KLF11 HINFP MYBL2 ZBTB6 HSF2 TGIF2 EGR2 PPARD TBX21 TEF ZNF692 RFX5 ZNF460 ZNF274 MEF2D ETV3 SP1 ELK4 SP4 MAFK MGA USF1 GFI1 NFYC STAT1 E2F1 THAP1 ETV6 FOXK2 SNAI3 ZNF281 ZNF449 NFKB2 NR1D1 ETV5 ZNF354A KLF4 ZNF136 E2F4 ZNF549 ZKSCAN5 ZKSCAN3 JUNB MXI1 LEF1 KLF13 RXRB IRF7 SMAD2 RUNX1 NFATC3 ZBTB14 FOS THAP11 ATF2 SP3 ZNF707 ZNF282 NRL TFE3 ZFP14 FOXN3 JUND RORB ZNF740 SRF NFIC VEZF1 SATB1 MYBL1 ZNF140 ZNF263 NFATC2 RARA RREB1 SOX13 BACH2 TFAP4 HOXB3 MAX TCFL5 CEBPG HES6 NR2C2 ZNF680 ZNF682 TBX4 MEF2A REST NR2F6 TWIST1 YY1 POU2F1 ZNF768 CREB3 FOXK1 ATF3 NR1I2 BACH1 SREBF2 CLOCK BHLHE40 XBP1 ZNF530 POU6F1 CREB1 ZNF75D PRDM4 E2F7 FLI1 TP53 SOX4 ZNF148 FOXD1 KLF6 TCF7 SMAD3 HOXB4 KLF5 PBX2 PKNOX1 ATF4 RORC IRF4 IRF1 TFEB ATF7 ETV2 NFATC1 PATZ1 RFX7 FOXP1 MAF STAT3 IRF5 ZBTB33 FOXO4
